Paper: PMC8642683
Source: Rummagene, which extracts columns of genes from supplementary tables. Genes are given as human symbols even where the study used another organism, and not in the table's order.

Column: JCMM-25-10950-s004.docx-0-PHKG2
Caption: (two‐tailed) was used for the comparison analyses. The primers used are listed in Table **S2**  Table S2  Click here for additional data file
Genes (12): ACSL3 BMAL1 CXCL2 DDIT4 ENPP2 HRAS HSD17B11 PGD PHKG2 PSAT1 SLC38A1 STEAP3
